Paper: PMC2828505 (part 1 of 2)
Gene lists read by software from the paper's tables and supplementary files (Rummagene). Names were converted to human gene symbols, whatever the organism studied; row order is not kept.

Column: NIHMS170210-supplement-4.xls-Table_S5-Unnamed_4
Caption: 20 kb, which we call islet-selective COREs (Clusters of Open Regulatory Elements) (Fig. 3c, **Supplementary Table 5**)
Genes (1401): PTPN13 N4BP2L2 NYAP2 WDR7 C9orf72 GPR39 MNAT1 TBL1XR1 SNX14 ITM2B SFSWAP WASF3 COG6 TMEM132B SOS2 SUCLG2 IKZF2 PKNOX2 STAG1 RAB12 TRIO VEPH1 SPIDR UBQLN1 ZNF292 ARHGAP32 ANKS1B SENP7 GUCY1A1 DIP2C RAD51B LMBRD1 CNTN5 AKAP13 POLE2 CDC42SE2 AFAP1 ETFDH SPATA13 AGGF1 SCARB2 HYDIN GPC6 JMJD1C GAS2 RMDN2 HECTD4 RCHY1 SOX5 MANEA KCNJ3 KMT2E DGKG FER KCNB2 SLC7A2 AUTS2 CSNK1A1 GAP43 ETS1 LRBA MAP9 GSK3B PITPNB DNAH5 MAP3K13 SACK1B KIFAP3 MAGI3 DHX15 SLC30A8 TMEM132D YWHAZ MARVELD2 RNF145 NAALADL2 TNS3 NAV3 WASHC3 XRN1 CACHD1 SLC16A9 CACNA2D1 PDE1A PLEKHA5 MAP3K7 TAF2 ZNF831 PCDH20 BLTP1 ISL1 GAD2 PTEN UCHL3 CASP7 SPRED1 PHF21A MCTP1 FSTL5 ASB5 TRDMT1 AFF1 WLS PDE5A ATG2B SPATA7 KCNJ6 SNX16 PHTF2 PLEKHG3 EMC2 FAM13A DMRTA1 STX17 ZC3H12C DICER1 NCKAP1 KPNA1 CRADD DPYSL2 GTF2F2 ZMYM2 CCDC90B FBXO8 KHDRBS3 ZNRF2 SCG2 PKIA PELI2 STIM2 PSMC6 DNAI4 USP15 SYNE2 EDIL3 STEAP2 MSANTD4 PRKCH ZMYM4 TASOR2 CEBPZ RASAL2 ABCC9 ZNF385D LPAR1 CTNNA3 ATP11B PKIB PIBF1 LAMTOR3 TEAD1 DHX29 RB1 FNIP1 PIGN PIK3AP1 MAPK10 ZZEF1 USP13 ARK2N PPP4R3A BBS12 MEF2A PUM3 CD200 PDE8B LCA5 PPP1R9A FIG4 HOPX GRM1 SKIC3 NEGR1 ANK2 WDHD1 IMPA1 EEA1 MYT1L METTL15 SGMS2 IQCB1 PCP4 INHBA NEDD1 METTL25 TTC17 MRPS35 SOCS6 MAN2A1 IPO8 HDGFL3 DNAJC15 VPS13A CSNK1G1 UBR5 COPB2 AHI1 SFPQ EFR3A PIK3C2G MCC NEK1 ARSK MYO18B ARID5B SCAF11 PLCL2 MYH10 PJA2 ASXL3 GBE1 FUT8 AMPH ATP2B1 PDE10A KIF21A NDUFAF2 PIAS1 MYO16 PCLO TNKS2 IGSF11 CLOCK ZBTB44 MYO1D EPHA3 TAOK3 PAPSS1 PCNX2 MON2 USH2A SUGT1 ERBIN SLTM EYS SCTR CMTM8 LRMDA FOXO1 SORBS2 TRAPPC8 STAM SCAPER RDH10 SMAD9 USP45 DEPTOR TRAPPC9 PHF20L1 PIK3R1 TET2 TRIM2 DIP2B CARMIL1 PCSK2 FRYL TAPT1 ATXN10 PLS1 PSD3 NUDCD1 HERC2 BACH2 TBC1D5 HSPH1 GALNT3 NRG1 BBS7 ATF7IP AP3B1 CSNK1G3 CAMKMT CYB5R4 CRMP1 REEP3 PIAS2 CHL1 ABI2 GPBP1 TNNI3K LRRC1 UTRN FAM174B KTN1 LIPJ ATXN7 KPNA4 PDCD4 CWF19L2 KDM4C ATM PPFIA2 MAP6 NXPH1 PCSK1 SLC37A1 DENND1B METTL16 SYT4 NREP PCMTD1 TRPS1 WAC FMN1 PPM1L HFM1 RNF6 ZNF207 UBE3A CAMSAP2 SHQ1 MYO3A ASAP1 CBFB FOXP1 LRRFIP2 SMC3 SORL1 SEL1L CASR STK3 FBXO3 ATR ARFGEF1 MBNL2 USF3 HOMER2 SLC25A36 TUSC3 ALS2 CLYBL DLG2 LRATD1 EXOC5 TRPC4 MIGA1 RAD23B CCNI MTUS2 SDK1 RNGTT THRB ENPP2 TPK1 KANSL1L CNTLN CERKL WWC2 BTRC SHPRH SYT14 ANO5 FAT3 JAKMIP2 ANKRD10 SLC9A9 GRIA4 FEM1C PTK2 PSMA1 SLC39A11 SGMS1 CXXC4 PCNX4 GSTCD TMEM131L PLEKHA1 RIMS2 MAGI1 ACSL6 SLAIN2 SUSD1 CHD1 HSPA13 DSCAM CDH9 CLASP2 YTHDC1 NT5C2 LNX2 SCG5 ITGBL1 SOX6 RNF180 SYBU DOCK10 YAP1 WDR17 BOD1L1 CHST9 LRRC74A COX10 MYCBP2 NUCB2 RASSF8 ARHGAP12 DYNC1I1 RHOBTB3 TRIP11 SCD5 GULP1 ATP10D SNX2 STAU2 SPATA6 CPEB2 DUSP16 TOP2B RAB11FIP2 ZNF718 CTDSPL RB1CC1 IFT88 POLI STXBP5L DDX60L MTERF3 RNF150 RGL1 ADAMTSL3 SELENOF AUH PPP4R3B PPM1E UBR3 RYBP ATP2C1 KCNMA1 LONP2 ELL2 EXOC6 EPC1 ANKRD12 DAB1 GOLGB1 VPS8 UGT8 GALNT17 DYNC2H1 ATP6V1H GOLGA4 CPNE8 RALYL CNOT6L OPA1 ROBO1 PGAP4 URI1 IPO11 CADPS FCHO2 ARMC2 TCF4 DCDC1 HELB ORC4 RASSF6 SH3GL2 PPP6R3 ME1 BTBD10 NEO1 FMN2 FAR1 RSBN1L CPEB4 MECOM CHRM2 FGF14 SLC36A4 CSMD3 TOX NR3C2 ABCD3 FANCC CERT1 TDRD3 SC5D HS6ST3 RGS9 ING2 SLC38A4 SCN3A SLC49A4 DOCK7 CDC73 ARHGAP21 SAP30 TMX1 MGA CPNE3 AKAP11 NLGN1 ANKRD50 CCDC66 ARMC8 ELAVL4 GALNT7 LRRIQ1 SGCE ZEB1 DNAJC3 ABCC8 FRAS1 RUVBL1 DNAJC13 ESRRG ESR2 SYT16 YLPM1 CFAP43 SMNDC1 CNTN4 NCALD ENOX1 CCNC WDR20 CCDC150 HMGCLL1 IRX5 VEZT DCK CSGALNACT1 EYA4 DDX31 PPP2R5E PAM PDSS2 INTS12 ZNF254 KLF9 GPRIN3 ME2 AK2 ZNF395 DCUN1D4 ASCC3 PDE3B WNK1 NUP107 LMO7 TENM4 CDC37L1 GAREM1 TNPO1 PPM1H PLCB4 CIBAR1 SIPA1L1 ST18 PDE4D ATP8A1 SLC7A11 CBLB PBX1 PPM1A MGAT4C ARL6 MDM2 LMBRD2 ACOXL KLHL5 SLC4A8 NRP1 GRIK2 FBXW8 HCN1 DPH6 TNKS PTPRN2 NMNAT3 CNGA3 PLCE1 RBBP8 CCDC171 NR3C1 TMEM117 SND1 A1CF RAP1GAP2 GALK2 ARID2 BMPR1A SMARCAD1 LRIG1 DENND6A NAA35 STK38L RECK EFNA5 RPA3 FSD1L PAWR EPB41L3 PHLPP1 ROCK1 TRAPPC11 ROR1 LPP FAM135B PRUNE2 ANXA10 NUDT12 ZNF148 SCAMP1 DSG2 PTPRK PTBP2 SIPA1L3 NECTIN3 GPR158 SEC63 MYO1B APPL2 GLRA1 PPP2R5C ADGRV1 EPHA7 TTBK2 AHCYL1 SEMA3C MRPS9 NEBL BMP2K SMPDL3A GALC BIRC6 VPS13C SLC2A13 RYR2 CGRRF1 TTC14 PDHX DCP1B NIPSNAP3A RXYLT1 RELL1 SPTB USP12 ACACA STT3B RAB3IP SLCO5A1 PPP3CA HERC4 ABTB3 TCERG1 CCNY ATRNL1 MICU3 SDC2 SEMA5A SLC5A4 GFM2 APC TPP2 CARNMT1 MARCHF8 LRP6 TSPAN12 TSC22D1 PLA2G4A EVI5 RBFOX2 ARID4A CCDC91 RGS17 MAP4K5 FAM174A CDIN1 GNAI1 ARHGAP44 SOBP TRPM3 APBA1 SRGAP1 SYT13 COL19A1 NDUFS4 PPM1K ANKRD17 HELZ FBXW7 ARL15 LRRC40 ROBO2 FOCAD KIAA1217 MAML3 CPEB3 ADGRL2 SFMBT1 RBM26 OMA1 UNC80 SDCCAG8 MTMR6 TNFRSF19 CDK13 PTPRM DAPK1 EIF2A DCAF13 JAK2 SNTG1 NCOA2 TSLIG3B PPP2R5A PIK3CA MYO6 GPR180 SSBP2 KCTD8 ACVR1C SNAP25 DYRK2 PKP2 RAB3C ZBTB20 HIVEP3 PLCXD2 ZNF438 CPQ DNM1L THADA RCAN2 MMRN1 WDFY2 SHTN1 RGS7 SLC4A4 ARIH1 XIRP2 MXI1 MTSS1 PHF14 KLHL1 FAM117A PHACTR2 RFX6 TBC1D32 RAPGEF2 PSPC1 SEMA3D AGTPBP1 NDFIP2 HSPA4L COG3 MINPP1 CACNA1D ZNF518A ZFC3H1 CDH18 USP53 BTC PBX3 IBTK PKN2 MANBA GRIA2 JPH1 LPGAT1 NCAM1 BRAF ATG10 SLC10A7 HEATR5B NRIP1 SEMA3E ARHGEF3 SCLT1 FOXN3 DISP1 MAN1A2 PRKCE HELQ KYAT3 RASGEF1B UNC13B IGFBP7 SEC24B SYNJ1 PGCKA1 AP1AR ATXN2 SIK2 SLC25A46 B4GALT4 MARCHF4 PLCXD3 TMEM156 PDGFD CMC1 ANKRD13C NNT ENAH MARK1 PKD2 CENPC SEC24D PLOD2 CTNNA1 DOCK3 AGBL4 PAPPA2 SMARCA5 SLC8A1 GUCY1B1 TCP11L2 MTMR3 LRRIQ3 NRXN1 NCOR1 ADCY9 ALG6 CAMK2D ADAMTS3 XRCC4 VLDLR CHD1L HMBOX1 SPAG16 COX16 GLRB NEDD4L SPOCK3 EPHA6 MAP7 FRS2 RSU1 AMBN ARFIP1 KIF1B DNAH6 PALLD PTPN2 PCDH17 HS2ST1 FYB2 MEPE RUNX1T1 CEP15 EDEM3 QTMAN HECW2 CACNA1C RAB2A MSL2 CSMD1 PDE3A BICD1 CSPP1 GABRB3 CFAP20DC KIAA1549L ELF1 ZNF608 TOM1L1 PPP3CC DACH1 KIAA0319 PHC3 CACNB2 TTLL7 NUFIP1 COBL CCSER2 FBXO7 GLMN PDE8A DZIP1L TRIM23 SH3GLB1 RBM27 FGGY MAMDC2 MLLT10 BBX ZNF420 BNIP3 NEMF CCDC6 LONRF2 PATJ NLK CLINT1 TCF12 FSIP1 AKT3 MIPEP MIS18BP1 DTWD2 PDLIM5 PHIP RPAP2 PNISR ERGIC2 KIF3A RALGPS2 NHLRC2 SLIT1 MTREX RNF130 FBXW11 BCKDHB TSHZ1 C6 TMEM163 COL3A1 LSAMP SH3RF1 FNDC3B CDC16 CRY1 MAST4 TTC8 KCTD3 PICALM CHN1 PARD3B CHD7 DNAJB14 SMC5 CLCN3 UBL3 SMARCA2 MCTP2 RHOBTB1 ODF2L DTNA KIAA0586 PITPNC1 ERBB4 OXR1 NFKB1 DDX60 FOXD1 OSBPL8 HECTD2 PPA2 ETNK1 FAM76B IL20RA ACAA2 FOXP2 COL28A1 MAN1C1 TMTC2 ACP3 DENND4C ZNF280D CNST SIM1 ERP44 SREK1 DHX36 PSIP1 NME7 SHROOM3 PARP8 VAV3 CAB39L CDK8 NDFIP1 NALF1 PALS1 PCM1 DENND4A SETBP1 KL ZNF516 ARID3B NFXL1 FZD3 RNLS MLIP ACSL1 RFX3 RNF20 STK32B HOOK1 TGDS RAPGEF6 TBC1D19 HPSE2 USPL1 DPYD MED13L ATE1 GLCCI1 SNAP91 ADCY2 TENT2 ARSJ COMMD10 KATNAL1 BTBD9 ARRDC4 USP14 ZNF462 CYLD MYO9A ITPR2 C1GALT1 ADAM10 MSH3 PCGF5 RAP2A STPG2 RALA CYYR1 TBC1D23 PDZRN3 EML5 PPP1R14C ABLIM1 SLC4A7 RABGAP1L TBC1D9 HGF FNDC3A SEMA6A APPL1 WDR36 RGS7BP CCDC178 SATB1 LTN1 SP4 ATP9B FGD4 TBCA SDCBP PRKN SYNE1 ALCAM DGKH CCDC172 DNASE2B RASEF ACAP2 STK32A ARHGAP29 BANK1 PARD3 TRIM9 MYSM1 GPHN SCGN MTHFD2L KLF12 AGTR1 UACA ADAMTS5 DHRS12 RSRC1 GNAT3 ERC1 ELF2 CD36 MOB1B TAX1BP1 CLHC1 EPSTI1 XPO4 LEMD3 NAA30 ASPH MITF SESN1 PDS5B ITSN1 SAAL1 CCDC186 MACROD2 LCOR DSC2 KCNJ8 EMSY MAGI2 ATG5 ATL1 SLC16A12 COPS4 ST3GAL6 KIRREL3 DZIP1 PARM1 GOLGA5 PPP1R12A FAM107B ATAD1 CEP44 EPG5 TMIGD1 INPP4B PRKACB LYST PPP1R1C ARHGEF12 CPD SERPINI1 SRFBP1 PDX1 SIPA1L2 TICAM2 CAMTA1 SEMA3A FAM135A ADAMTSL1 ARHGAP24 PRKD3 ATOSA MEP1B SNX13 RABL3 WAPL PGR LRCH1 ACTR3 BRWD1 LNPEP FOXJ3 NPSR1 ABHD18 SPIRE1 KCNMB2 HIPK3 TMCC1 PRKDC SMAD4 USP34 TCERG1L UBE2K ELAPOR2 USO1 TOGARAM1 RNF115 RAB28 KLHL3 GCK SMAD2 ATP6V1A GRK3 JAZF1 VRK1 MTDH B3GALT5 EXT2 TMEM67 CDKN2B BAZ2B ADGRL3 SPAG17 ABHD17B CDK14 KRAS BTBD7 MAPK6 UNC79 GRM7 OPCML SLC35F4 GTF2A1 TJP1 IRS2 FHIT PIK3R4 DCAF5 PRMT2 CEP128 CREB1 ALDH1A1 ST6GALNAC5 WRN GPALPP1 RNF111 RBM47 PACRG BMP5 CDC42BPA PCDH9 RASA2 PPP4R4 KPNA3 CDC40 ATG3 SPATA17 PAN3 PGAP1 VPS41 NOL8 MAP2K4 GABRB1 ECT2 SCHIP1 YTHDC2 GDA SARAF C2CD5 ABCA5 CADM1 IPO5 ERCC6L2 ADK CTNNA2 BBS9 UGGT2 TMEM65 ZMYND11 MEIS1 HOMER1 LDHB LRRC28 NKX6-1 TRAM1L1 RORB TXNL1 GLRA3 MAP2 TBC1D4 CA8 MARK3 SMAP1 CDS1 STARD3NL PTPRD ERP27 MARCHF1 SLC4A10 EXPH5 DMXL1 YTHDF3 TM9SF3 DYM ELP4 APP NELL2 NF1 NUMB GLIS3 FGF12 MMP16 CACUL1 PAPOLA CAND1 CADM2 CIROZ ELOVL4 GOSR1 SNX7 SESN3 STXBP3 GNAQ PIK3C3 TMCC3 MTF2 SLC30A7 UFL1 NMD3 FBXL4 NAV2 AK9 VPS13B TMEM196 ECPAS LIMCH1 MAN1A1 ARB2A SACM1L CNTN1 PLRG1 VWA8 EPHA5 DNAJC1 GNG2 NALCN TTC7B IARS1 SEC22A PRRC1 NRG3 INVS ETV1 DGKB POU6F2 RBPMS PAPSS2 VPS4B ZNF236 ITGB1 NSD3 ANXA1 RGS4 ZPLD1 VAMP4 SBF2 SLC35G2 CDH19 TENM2 SLC30A9 DAAM1 TERF1 USP25 C21orf91 SSX2IP RAP1GDS1 POSTN CNOT2 IGF1R ADAMTS18 ZDHHC17 ATP13A3 CFAP221 ELMO1 BRINP3 GRID2 ZDHHC21 HERC3 BTAF1 GJD2 STOX2 TRUB1 POLK LURAP1L ITPRID1 CPE EFCAB5 PRLR AFG1L ZNF644 RTTN PCNX1 RTN1 HDAC9 TANC2 PRDM5 SNX4 ALKBH1 MEIS2 FBXL17 UGCG IFT80 TPD52 STX18 TEX30 ARHGEF28 EPHA4 SNCA AOPEP FRY PLSCR1 RFX2 TAOK1 GRM8 TNIK DIS3L2 ATF7 FNBP1L CREB5 CCDC198 HYCC1 TTC39B RALGAPA2 KCNAB1 TBCEL SMIM14 UBE3D AASS WASHC4 TMEM260 CHD9 TSPAN2 SENP6 XPR1 DSG1 NBEA TMX3 ZNF407 AHR LCORL VTI1A BTG3 DLG1 LRIG3 LIMS1 TMEM106B TMEM63C GLIPR1L2 CHIC2 GPM6A SHOC2 MAF ZC3H13 USP24 ATP6V1D HDHD2 SAXO6 TENT5A SH3BGRL2 MBNL1

Column: NIHMS170210-supplement-4.xls-Table_S5-Unnamed_5
Caption: 20 kb, which we call islet-selective COREs (Clusters of Open Regulatory Elements) (Fig. 3c, **Supplementary Table 5**)
Genes (1830): CCNE1 ARHGEF28 EHHADH SYNE2 ARL14 CCKBR SLC25A15 GRIA4 SLC35B3 ETV1 PKIA CDADC1 LYSMD3 PJA2 THAP12 DGKB MARCKS KCNU1 BCLAF1 SCFD2 RWDD3 MAP2K4 HEXB RAPGEF2 GRK3 DCTN6 LIMD1 DZIP1 SDHAF4 MTRF1L CNR1 RABGAP1L HRK CKAP4 MLLT10 FAM216B IL33 SERPINH1 PPA2 MVK PCDH17 ELAVL4 PCDH18 OTX2 SPATA6L HIBADH PROK2 NALF1 NKX6-1 TMA16 POTEA NCEH1 GRIK4 BNC2 GALNT17 DNAJC11 TDRD3 SLC35G1 TCL1A OSR2 PCP4 OTOR GAP43 CEP120 ALDH1A1 MMD PPARGC1A ST6GALNAC5 MPHOSPH8 UBL7 LPAR1 RGR TM2D1 KLF9 GTF2B PRDM11 EXOC4 ADGRL3 PDIA5 ISL2 TSPYL5 CCZ1B DTL INSM1 SLC16A9 KCNK18 ZNF717 LGMN WASF1 GPR158 CACNA2D1 G3BP1 FANCM AMOTL1 STON2 THBS1 MYOM2 AHR MIGA1 CYTL1 PAWR TMEM38B GOLGA8B ANGEL1 PTPN3 SLC35D3 RTTN NNMT VTCN1 SFR1 RPS24 SRBD1 ZNF770 SMC2 HCLS1 MC4R APOA1 DHRS7 BTAF1 CEBPD LARS1 MCHR2 TENT4A HERC3 RNF180 MSANTD4 HACD1 PCDH20 BOD1L1 SLC8A3 ADAMTS20 GCFC2 PITPNB PEX2 TMCO5A MYB TIMM9 FNDC7 C21orf91 PSMG1 SHISA2 NUFIP1 TBCA CLVS1 CNDP1 TMIGD1 PDSS2 E2F8 QPCT N4BP2L2 NUTM2D SAMD13 GCC2 PRSS35 NKX3-2 ALKAL1 ITGB1 CCDC190 SFT2D2 SLC39A8 SLC25A32 ERAP2 SEMA3E DAZL USP16 RTN1 MND1 DPH6 JMJD1C NT5M DNAJC15 FEM1C PRKG2 TTC8 AQP4 MRPS33 ENTREP1 PXDNL FAT4 MRPS30 LEPROTL1 NLGN1 TMEM64 DOCK10 IQCJ SPATA4 SORCS2 AGA COMMD10 DMAC1 SCYL3 UTP15 ADD3 ACVR2A GRB10 PLCXD2 AMER2 PYGL DCP1B JKAMP IFI27L2 THUMPD2 SENP6 MTURN RAP1B GREM2 SGK1 FBXL17 DCAF4L2 IGSF5 BBS10 RBM12B PPP1R1C SPTBN1 CENPU ARB2A STPG2 MITF KCNK2 ADGRL4 FGF12 RSPH1 ETV5 CNTNAP4 MN1 GPR52 GABRG2 DNASE2B ZNF18 ENPP2 LRRC7 GPD2 EBF1 MAP9 TRHR LRRK2 GMPS PDE8A DHX35 JAG1 NAV3 ZFAND3 CABCOCO1 TMEM123 GPRIN3 SLC39A12 CTNNA2 KTN1 IL21 SNAPC3 NRAP MAP3K9 COX18 GOLGB1 LRFN5 PNMA2 GLT8D2 DCP1A PTS TRIB2 C1orf21 CHD1 JRKL SPRED1 PGR GPR19 MSMO1 ADGRL2 CLDN18 LARP4 NAT2 ZMYND11 AOPEP KLF4 ACSL3 USP25 DSCC1 JMY COL9A1 FGL1 NMUR2 COPS2 GRSF1 SERPINB8 OPCML CEP83 ELF2 TBC1D9B CDH19 NEGR1 TCF4 PDCD4 RWDD2A POGLUT3 YAE1 GCLM C2CD5 PPP1R3A ABCG2 LYZL2 BOD1 DSG1 ACP3 FUT8 LCOR SYNE1 SLCO6A1 ARL6 USH2A RCL1 TLE4 PEAK1 CFAP298 NRIP1 HEMK2 MAMDC2 CNTN6 FGGY SULT6B1 DACH1 VPS13B LRRN1 BEND5 TRIM42 CELF4 VWA5A FBXO8 MOB1B TTK ARL9 LRRC28 ARSJ TTLL7 MTIF3 FGF20 PTCHD4 PAPOLA FAM124A ETNK1 ZMYM5 NDRG1 HS3ST5 SLC25A17 TRIM59 FARP1 ERO1A EXOC2 TSLIG3A NAA15 FGD6 IBSP DSC3 PTDSS1 ZNF644 PAX6 NPFF SIPA1L2 PRDM14 KRTAP20-3 MGST2 GNAT3 CCNA2 CA8 KIF2B RAP2B CDC42EP3 FREM1 ROPN1L PARM1 EXTL2 CACUL1 FST RFC3 PARVA DPYSL3 RAB3C SPTB PRPS1L1 ST6GAL2 ANXA1 MEIS2 SMC5 LIPC ACTBL2 LSM11 TXNL1 DCAF4L1 NR1D2 BZW2 FBLN1 GPHB5 CCDC68 ABCA10 IMPG1 SLC44A1 SLC35E3 UCHL3 SH3BGRL2 TRPM3 RTKN2 ZFPM2 HTR1F NEK11 ARHGAP15 TP53AIP1 GLDC CPOX CPNE4 ITPR2 TNP1 GUCY1A2 CAPZA3 NDUFV2 ARRDC4 ATOH1 EIF3E FHDC1 SYT1 CDKL1 DUSP4 MED4 CNTN1 SLC8A1 RAB3GAP2 SEC24D MMRN1 RAPGEF6 GPC5 MAP3K7 CD180 UBE3D IL12A ERBB4 CES5A SUCLG1 KCNV2 UGCG JUN SOSTDC1 APAF1 KATNAL1 OPRK1 PSAT1 LMO1 SH3BGR PDE5A COX7C NUF2 ARID2 GAPT C9orf57 MICU3 C17orf75 NTNG1 FAM13C PLPP3 HTR1A FER TM6SF1 TINAG LBX1 RGCC CEP170 PTGFR GRIP1 PURA ZEB2 FGD4 MEIS1 SH3GL3 LYPLAL1 PFN2 RNLS C1QL3 TSHB RASGRF1 ERCC8 NDUFB2 DCN TENT5A LRRC4C SACK1B ERO1B STRN MFSD8 FAM149A FER1L6 RBFOX2 TMEM18 WSCD1 OBI1 DIRAS3 SNAPC1 IGFBP7 ACBD6 PCNX1 NOL8 TMEM202 WDSUB1 EPHA7 MED17 FBP1 DISC1 KIF4B OTP TM9SF3 RBP4 CENPK LCA5 FANCF CDK5R1 TMED3 PRDM1 KCNJ8 HSPBAP1 RFPL2 ITGA9 PLXND1 CLDN12 PLEKHG7 IARS1 FRZB ATR GLIPR1L1 REDIC1 GNA14 AATF WDFY3 FGF18 WASHC4 TPH1 ZNF503 HECW2 METTL5 SLC30A5 FOXD3 TBL1XR1 GATB SLC12A8 RPE EYS FRMD6 BNIP3L SH3GLB1 CRY1 CDH12 CFAP95 SHOC1 BUB1 FBXL3 MELTF CLDN10 TOX USP33 ADRA2A HMHB1 EHF LIN54 POU4F3 ZNF568 AK9 ECHDC1 UTRN N4BP2L1 ST8SIA4 DCP2 ATOSB ZBTB20 SIX4 CCDC7 UQCRB RNF115 BARHL1 PEG10 CPS1 CDC42SE2 COMMD6 ZNF608 PLXNA2 PTPRM TRPA1 COQ3 NSMAF FMN1 GPD1L COL21A1 ALG10B HPGD VEGFC APOBEC4 SPATS1 NPY SAMD9L NAA30 MAT2B PAPLN TRIM9 PDCD10 RTN4 EEF1AKMT1 VPS50 BMPER CARTPT PCSK9 CCNO CPA3 DLG2 FRMD4A ITPRID2 AGO2 DNAAF2 GALNT6 NT5C3A SLC28A1 MYO16 PPP1R36 YIPF4 MINPP1 TMEFF2 SALL3 SERINC1 TNFSF13B TSC22D1 TSHR BTC AREG ESRRG CARD11 HIPK3 BCKDHB TIGD4 SHPRH PPP1R12A NR2E3 SLC4A9 PRSS12 SGO1 SOCS2 RALA SNCAIP SPTSSB PEX5L SNX3 NAA50 NAALADL2 GLMN STX17 ASCL1 HDGFL1 SH3GL2 DAOA HOMER1 KIRREL3 UCHL1 PLPPR5 REEP3 MAPK10 ME3 NELL1 PTH NR4A3 PSIP1 VAC14 ROBO1 ZNF462 GMFB RNF152 ZPLD1 PPP4R2 MUSK GFRAL TARP IER3IP1 XRCC5 LHFPL3 PRKAA2 GNAI1 SNX16 ADAMTS5 IL22 IL1RAP ZFAT COL1A2 LARP1B RFX3 NAA16 C1orf87 ADCY8 TSPAN19 RGS7 KLF12 POT1 SOX6 FZD1 TMEM200A ADAMTS9 BCL2L14 PNOC PROM1 PPP2R2B CD96 GALNT13 CUL3 EVC SSH2 ADGRB3 NSG1 GCNT3 BACH2 TRIM36 EFNA5 PELI2 PDK1 RARB ASB13 GJA1 MAGEF1 RBP1 GPM6A TRAFD1 TUBB8 GUCA2A SPHKAP CRYZL1 ST6GALNAC3 PTX3 ATP13A4 SMARCA2 POU3F2 LEO1 ANK3 DCTD RERGL MBD2 ZBED3 AOAH NEUROD6 PCDH9 GPR12 RGS7BP PGM1 PCCB SHC4 TMEM156 ATP2B1 CNNM2 DSG2 NRBF2 PGRMC2 GUCY2C KIAA1217 SLF1 MAP4K5 CARMIL1 ARAP2 FMO5 BEND3 FRMD4B UGT3A2 KLHL28 FNIP1 REG3A HS3ST3A1 RNF6 PTPRD CRB1 SCN7A RDH10 ARMC2 ASAH2 MED10 C8B NPFFR2 RAB21 EBPL SLC25A30 GABRA4 FAM114A1 KCNC2 LRP6 UTP25 OLFM4 AFAP1L2 B3GALNT1 ZIC1 SLC38A11 SORL1 CTXN3 NDUFB9 ELL2 MLH1 LMNTD1 HMGB1 SLC17A6 PIK3C3 ZAR1 CBLB TET2 TACSTD2 STARD4 DEPTOR IL4 GABPA RXYLT1 EGR4 GOLIM4 PLB1 ACSS3 LACC1 SLC35F5 COXFA4 SMIM15 FSTL4 TMEM117 AGPAT4 KDSR ULK4 LINGO2 SHISA3 BICD1 NTRK2 FLT3 COPB1 MXI1 MBNL1 RASGEF1B NDUFS4 ERP44 CD36 NOBOX CAND1 MPP4 EOMES CCDC178 TSLP MAPKAP1 SV2B VPS41 GRXCR1 SLITRK5 TM9SF2 SNRPN TMEM60 AGXT2 SIX2 MYOZ2 CXXC4 ANXA3 NCALD TMEM106B C2CD4A PTHLH SCML4 BORCS5 SLCO1B1 CDH10 SMAD9 MAN1A2 PRKAG2 ALOX5 KDM4C ATF7IP MAPKAPK3 NFKBIZ CDK8 PLA2G4A IL7 ZNF366 THOC7 TLE3 ANK2 EMCN S100B MGP DAPP1 BMAL1 PSD3 BARHL2 POC1B RFXAP CDIN1 OR13D1 CHRNA9 REP15 TBR1 MAX TYRP1 DAAM1 PDLIM5 PAIP1 PTAR1 DIMT1 IRX3 SSBP2 CDH18 PXDN SCARB2 TSTD2 ANKRD1 YEATS4 DAB1 HGF IFTAP TRPC6 GLRX3 C3orf38 DACT1 RP9 CCDC59 PSMA1 USP45 STAG1 SPRY1 SLITRK1 ST8SIA1 API5 DLK1 COPS5 FBXO16 PLCL1 DCK CITED2 YARS2 NXPH1 CSMD3 PDCL GSC KCND2 ADRB1 GADL1 TTPA CGA RCAN2 THEMIS CRYL1 DIPK1A CYTIP H2AJ FCF1 ZC3H14 EPS8 CDH8 IL17RB CALM1 ARGLU1 LDLRAP1 LRRTM3 DBR1 TECRL CACNA2D4 SPATA16 GREM1 SH3RF1 PRELID3B NRCAM DCT RIOK2 PAM UBE2U PABPC4L COL6A6 SLC25A31 NOD2 PSMG2 WWOX INTS12 HAUS1 AGBL4 CTNND2 PCDH7 SOX11 EDN3 NDEL1 TIGIT MTNR1A RAD52 TMEM165 GRIN2B GPR160 LRMDA TFPI GSX1 FGFBP3 ARL4A RXFP2 MLF1 POSTN MYBPC1 IL15 SUGCT CYRIB PIK3AP1 AFF3 CSNK1G3 TIGD2 ITGA4 HESX1 DIS3 AADAT PPM1H CA10 LIPG NPPC MAML3 APPL2 TMPRSS15 ESR1 LRRC40 NINJ2 CCDC88C MPPED2 RC3H1 MAGI2 OR2K2 MBNL2 ADCYAP1 TRPC4 PTPRC ADPGK ABCA4 TFB2M CMSS1 DET1 GPR85 ULBP3 NPAT MYL7 PRKN TASOR CTH FLRT2 B3GALT2 FAR2 SERP1 CACNG1 IKZF2 PPP2R3A PIK3C2A ADAM29 DYNC2H1 ARHGAP42 CD86 AP3M1 ATP10A NEK2 ST3GAL1 VGLL3 MAB21L2 CADM1 NR1I2 RPH3AL SOX2 FLRT3 AACS POLR2B LAYN PDGFC ADGRG7 SEMA3C DRAM1 SORCS1 PTCH1 TRUB1 PDE4D CSRNP3 XXYLT1 HHEX PEBP1 SH2D4A GNS SPTLC1 GCH1 SHOX2 FAM241A KCNA3 TBX3 C1QTNF7 RNF138 SIM1 MEF2C PGCKA1 DPP9 SOX9 MMADHC RPS27L COG6 ACCS FGFR2 SPRED2 NDST4 RMI1 GNG4 RIT2 PYROXD1 NALCN AFM STARD13 SETBP1 FAM110B C10orf67 GLT1D1 AP5M1 HNRNPA0 INTS6 NPVF RBM11 LARGE2 BAMBI MLLT3 ISL1 CYP7A1 OCA2 TEC ACAD11 NOL4 CDKN2B PPP4R4 MYOC LRRIQ1 XRN1 ACOT12 EMX2 LGR5 KLLN PLAA MCF2L2 MTERF2 PREPL SLC35F1 RANBP3 SFPQ FHIP2A RIMBP2 RRM2B CHORDC1 ZEB1 PAX4 FILIP1 UCP1 STIM2 LRRFIP2 CNTLN NT5E DYRK1A CYSLTR2 TPBG SWAP70 RBM26 GARIN2 LMO3 PPP1R3C DTWD2 NT5C1B ASCC3 SAMSN1 ZNF365 KCNJ2 CIBAR2 FGFR1 DUSP5 LBR LMBRD1 RAB3IP CNOT7 WIF1 CDC50B CCNJ HMGCR MACIR PAPSS1 SPOCK3 CADPS SLC39A14 ZNF681 DDX60L SKOR1 FAM3D PCDH10 POU1F1 KCNJ11 CRHBP POLR3C IMMP1L FAM184A ITGBL1 CFAP300 KLHDC2 NRP1 GBA3 RLIG1 SQOR MYCN C4orf33 ATP2A3 TNPO1 LRRC30 RPS12 STK17B MEP1B SAMD3 GDAP1 TBC1D19 SKIC3 RIPPLY2 PDLIM3 IDNK SGPP1 TRPC3 ANKS1B TMEM167A DNAH5 TMEM37 CARD18 SCN2A IRAK3 SLC7A1 NUFIP2 PHTF2 CDH7 FABP7 SIGLEC15 ROBO2 SPP1 RESF1 PTEN MRPL1 IGFBP3 ELOVL7 CCDC90B PHC2 OGFRL1 MEX3B SPRY2 CD93 PDS5B MNS1 CSPP1 IMPG2 DPT CXCL13 MRPS22 SOX5 RAD17 PARP8 NOA1 C2orf66 KCNK10 CAVIN4 RPA3 MTR LMO4 DDX59 RBBP6 STX11 CERT1 CCDC85A NRXN1 PERP SYK TTC23 SEC11A SLC25A26 THSD7A PPP2R2D COL28A1 SACS EDEM1 ETAA1 ICOS BTLA NEK10 RPL7 ARPP19 NUDT17 SDCCAG8 MTRR ZNF385D SLC4A3 SORBS2 ZNF438 SEC61B SC5D OXGR1 ASCC2 KCNK9 NXPE4 TAS2R14 ASAH2B TYRO3 LAMTOR3 ZBTB38 NFKB1 CSF1 PDK4 FSHR VWA8 ADGB PLSCR4 SPART CUBN RUBCNL GNA13 NTS AMY1A PTBP2 IRAK1BP1 BPIFC SLC25A52 LMO7 TMEM71 SRSF11 TAX1BP1 C4orf36 ARHGAP32 MCOLN3 PCGF5 PLSCR2 ANXA10 GRIA2 PCMTD1 ARHGAP11A LARP7 NPNT LDHB SLC5A9 USP15 DHFR KIF5B CTBS AGTPBP1 BASP1 LYRM7 ZNF516 TWF1 E2F7 PSMD12 GPATCH2 ABLIM1 ZP4 DCAF13 CHRM3 ARHGAP26 CHD2 CYP20A1 APIP NFIB DSCAM PAPSS2 HMGN3 AK7 DSEL CAMK2D EPHA6 GK5 COL22A1 WRN SNCA CBR4 GPRC6A ATG5 TLL1 PTGR3 DSG3 ICA1 ALCAM GRIK2 ZNF835 G3BP2 ASIC2 NEDD1 ALDH5A1 SEC16B SP8 TTC17 GAB1 BET1 PLEKHG3 TECTA CCDC198 EIF5 YIPF7 DDX60 TGDS CFAP54 EBAG9 MAP2 GBE1 TMTC4 INTS9 ELAC1 FOXO3 KATNAL2 KLF5 GFI1 ABCC11 ST3GAL4 POU5F2 ARHGAP10 KHDRBS3 HIVEP3 C6orf118 SREK1IP1 MYO18B ZMAT3 SNX10 KCNRG PDHA2 DEFB112 LSM6 HSPA12A ZNF573 MAD2L1 SGCZ MINDY2 PUM3 DSC1 SPTLC2 SAMD12 ST8SIA5 FTMT TRHDE LY96 DLC1 SOCS6 RIPOR2 METTL25 HMGB2 PPM1A TUBA1A NSUN3 DUSP10 PON2 ZFP36L2 TRAPPC11 GARIN6 THNSL1 DMRT2 STEAP1 AP3B1 SEMA6D HS3ST1 SEL1L2 ZNF595 DCLRE1A PTPN21 CYLC2 PIGY RAD51C GNPDA1 MTNR1B GRM3 CACNA1A MEGF10 ITM2B OR2S2 MYOCD ARHGAP29 DGKH ZRANB2 EFEMP1 PABPC1 MRO ZBTB14 UPK1B LHFPL6 EPHA5 C1orf146 SYBU GLRA1 PLPP5 DCUN1D4 IRS2 BCAR3 NEBL TSSK1B SKIDA1 RASA3 PKIB PTPRG SEMA3A RNF135 NEK1 SREK1 SMAD7 CREBBP CSNK1A1L MAN1A1 POU2F3 COX8C PURG TLCD5 CHST2 JADE1 DPPA4 EML5 HAPLN1 ANO6 C6 CDKN2A MIER3 CXCL2 EDN2 FAM81B ANKRD42 DIO2 MAST4 KLHL1 FAM107B UGGT2 HPS1 CHMP4C ING1 VWA3B NPY2R FOXB2 TAFA2 FUCA2 RAB2A ATP8B1 ATP1B1 MB21D2 NTPCR APOB QKI BRINP2 FBLN5 PLD1 ZNF226 APOL5 NCAPG PLCB1 LRIG3 KCTD4 MGAT4C ARHGEF26 ARHGAP24 ST14 KLF6 TMEM218 TMC1 PRELID3A SH2B3 RFPL4B UBE4B INSC GP5 PLIN2 LSAMP TOMM7 NARS2 PPDPFL TRIML1 SPAG16 DIO3 SLC26A7 TMEM174 KBTBD8 CFAP36 ZDHHC22 TMEM196 GRID1 RYBP ENPP5 PIK3R4 CCDC83 BLMH LRIG2 PROS1 LRP1B CXADR SATB1 TBC1D9 GJA10 FPGT MLN UBP1 TACR3 CCDC112 RMDN1 CDAN1 SLC46A3 ZFYVE26 CASZ1 NUP54 SLITRK6 RGMB MRPS28 CPD NID1 RGMA PHF14 KCNS2 TNFRSF19 RIPK2 DIPK2A RFX7 SESN3 TLL2 NKX2-2 LRP5 PTPN12 GGCT CFAP20DC SIDT1 OTOL1 VCPKMT DNAJC13 PPP1R3B SLC2A13 MAPRE2 SULF1 SLTM GCNT1 ERBIN SLC24A1 ZFAND5 BCL6 DCLK2 NECTIN3 RWDD4 FUT9 DHX29 SEL1L SPOCK1 GTF2E1 HSP90AA1 PGAP4 SLC9C1 APP SMIM21 CTSO ENDOD1 DNAJC3 MOB3B SEMA6A ZMYM1 DCUN1D5 COQ8A ZNF280D COMMD8 UNC80 STIMATE BORA OR4K5 TTC19 DIAPH3 OPA1 RUNX1T1 LRRC1 SAMD5 INSL5 CD59 GRHL2 SMIM14 ZCCHC2 TUSC1 TMTC2 SEC61A1 KCNB2 KCNE4 WDR5B GNPDA2 BEST3 PLCL2 POU3F3 ADAMTSL1 RASSF10 ZWINT EDIL3 CREM SPATA9 GADD45G TRIB1 PTPRZ1 KCTD3 IFIT5 ZDHHC6 MGAT5 ACTN1 FBXW7 RGS21 OSBPL8 EOGT LVRN TM4SF1 PMFBP1 HSPA9 FABP2 CTAGE1 PSMA3 DNAJB6 ERC2 FGF14 SSPN SCTR ADGRD1 NDUFB5 FAM174A ELAC2 SH2D4B KLHL31 GYS2 FANCL SATB2 BDKRB1 FEZF2 TBPL2 TEX26 STAT4 CSTF3 GPALPP1 USP1 ZNF148 ANKEF1 C1GALT1 MPP7 RNF19B LCORL GRIN3A CNR2 TBC1D5 PCLO CDKN2AIP SMC3 WDFY2 RNF144B CCDC54 HPSE ARF4 UBR7 MYH15 HGD UGDH COL8A1 FBXO30 HMGCLL1 COP1 DPYD KPNA4 BPNT2 KLF7 SDC2 ALDOB AMTN SLC38A2 SLC2A2 COL24A1 CPNE8 CEMIP2 NCAM2 RAP2A DMXL2 CCKAR CORIN GLRB RCBTB2 EMB CASD1 C9orf40 AGR3 CD226 TMPRSS11B BICC1 GFRA1 DCDC1 PALS1 NOCT NLN AEBP2 PHF3 DCHS2 TOX3 NUDT12 EPB41L4A KIF18A RANBP6 CALB1 NR2F1 SLC35A3 SIRT1 EPDR1 CHRNA1 ARMH4 ACTR3B HSF2 IZUMO2 PTH2R SLC9B1 OSTF1 ADAMTS15 ATP23 PTGS2 ETFRF1 BTBD16 COL25A1 GLIS3 EPSTI1 KCTD12 PPIB UBL3 POLR1F PRLHR PPP3CA SLC35B1 TMTC1 WHAMM ALDH1L2 POGLUT2 MMP13 SYT4 RBPMS GUCY1A1 MYO3A DPY19L2 IL17B SERP2 GLRX RBM47 BTG3 RORA PNISR WDR3 KLHL14 DR1 LDB3 ADAMTS1 DKK2 KCNV1 NDUFAF7 MTMR7
